Paper: PMC7575170
Gene lists read by software from the paper's tables and supplementary files (Rummagene). Names were converted to human gene symbols, whatever the organism studied; row order is not kept.

Column: txd-6-e616.nxml--Gene_symbol
Caption: in Table 3. The top hub genes in mitochondria module I included ATP5O, AURKAIP1, COX1**4**  Top hub genes in mitochondria function modules (I and II)ATP5OAURKAIP1COX14COX4I1MYEOV2NDUFA4NDUFB8NDUFV2RPL23AUQCR11ACO2ALDH2ATP5BFHMAPKAPK3NDUFV1PDK2PEBP1SDHAUQCRC1
Genes (20): ATP5F1B, SDHA, COX14, MAPKAPK3, NDUFB8, FH, AURKAIP1, ATP5PO, UQCR11, PDK2, ALDH2, UQCRC1, ACO2, NDUFV1, COPS9, RPL23A, NDUFV2, PEBP1, COX4I1, COXFA4
